Paper: PMC4700831
Source: Rummagene, which extracts columns of genes from supplementary tables. Genes are given as human symbols even where the study used another organism, and not in the table's order.

Column: v1.xml-Table_1-Gene
Genes (7): DAGLB, DAGLA, FAAH, MGLL, CNR2, NAPEPLD, CNR1

Column: v1.xml-Table_1-Protein
Genes (5): CNR2, CNR1, FAAH, MGLL, NAPEPLD

Column: v1.xml-Table_4-Gene
Genes (6): MGLL, FAAH, DAGLB, CNR1, NAPEPLD, DAGLA
